Paper: PMC7965981
Gene lists read by software from the paper's tables and supplementary files (Rummagene). Names were converted to human gene symbols, whatever the organism studied; row order is not kept.

Column: fphys-12-625780.nxml--Target_gene
Caption: Scientific, Inc., Waltham, MA, United States The sequences of the primers are shown in **Table 1**  Primers used for RT-PCRTLR4IL-1βIL-6TNF-αMMP-2MMP-9TIMP-2RANKLOPGGAPDH
Genes (7): MMP2, IL6, MMP9, TLR4, TNFSF11, TNFRSF11B, GAPDH
